Paper: PMC6104680
Gene lists read by software from the paper's tables and supplementary files (Rummagene). Names were converted to human gene symbols, whatever the organism studied; row order is not kept.

Column: annrheumdis-2018-213031supp001.docx-1-Correlation_with_baseline_CRP
Genes (52): ABCB6 ANK2 ANKLE2 ASAP3 BHLHE40 CASP9 CAVIN2 CBX7 CCDC127 CDC42EP4 CREB3L2 DNAJB5 ERN1 EVI5 FAXDC2 FOXN3 FOXP1 ID3 KLF7 LIMK1 MOB3C MSANTD3-TMEFF1 MZF1 NAALADL1 ORMDL3 PLEK2 PLEKHA1 PMEPA1 PPFIA1 PPT2 PRICKLE1 RAB40B RAB7B RAB8B RC3H2 RNF24 SLC35E1 SLC4A2 SMURF1 SOCS6 SPACA9 ST3GAL5 SYNE1 SYNGAP1 TBKBP1 TMEFF1 TNC TSPAN13 UBE2S WDR19 XYLT1 ZSWIM4

Column: annrheumdis-2018-213031supp001.docx-2-Symbol
Genes (35): ALDH3A2 ANK2 BIN1 BTG1 C16orf86 CALHM2 CCNG1 CHMP2B CIMAP1B DPYSL2 DUSP6 EDN1 FAM110B FES KIAA1614 KITLG KLF10 MRTFB MSANTD3 NOX4 PRKCE RAB3IL1 RAC2 RUNX1T1 SAV1 SCN8A SIGIRR SIX5 STK38L TAF13 TBC1D10A TDG TWIST1 ZNF446 ZNF468

Column: annrheumdis-2018-213031supp002.xls-WA27788_NGS1149_2303_PC_ExPlot-SYMBOL
Genes (2263): AASDH ABCB6 ABCD1 ABCE1 ABHD14A ABHD18 ABHD8 ABL2 ABRAXAS1 ABTB1 ABTB2 ACAD11 ACBD3 ACBD4 ACCS ACKR3 ACLY ACOT2 ACOX1 ACOX2 ACOX3 ACSL1 ACSS2 ACTA2 ACTB ACTC1 ACTG1 ACTG2 ACTMAP ACTN1 ACTN4 ACTR2 ACTR3 ACTR6 ACVR1 ACYP1 ADA ADAM12 ADAM19 ADAM23 ADAM33 ADAMTS1 ADAMTS4 ADAMTS5 ADAMTS6 ADAMTSL1 ADAP1 ADD3 ADH1B ADH5 ADHFE1 ADM ADO ADORA2B AEBP1 AFAP1 AFF4 AFG2B AGFG1 AGO2 AGO3 AGPS AGTR1 AGTRAP AHCTF1 AHCYL1 AHNAK AHR AHRR AHSA1 AK5 AKAP8L AKIRIN1 AKR1B10 AKR1C1 AKR1C2 AKR1C3 AKT3 ALDH18A1 ALDH1B1 ALDH3A2 ALG2 ALPK1 AMD1 AMDHD2 AMIGO2 AMMECR1L AMOTL2 AMPH AMT AMZ1 AMZ2 ANAPC16 ANGPTL1 ANGPTL4 ANK2 ANKH ANKLE2 ANKRA2 ANKRD1 ANKRD13B ANKRD16 ANKRD27 ANKRD44 ANKZF1 ANO1 ANO6 ANXA3 AOPEP AP1G2 AP1S2 AP5Z1 APAF1 APBA1 APBB2 APBB3 APCDD1 APCDD1L APH1B APOBEC3G APOL2 APOL3 APOL6 AQP1 AR ARHGAP10 ARHGAP11A ARHGAP12 ARHGAP18 ARHGAP20 ARHGAP29 ARHGAP31 ARHGAP32 ARHGAP5 ARHGEF28 ARHGEF40 ARID5A ARK2N ARL10 ARL13B ARL4C ARL5A ARL5B ARL6IP5 ARL8A ARMCX1 ARMCX6 ARRDC4 ARSA ARSI AS3MT ASAP3 ASB1 ASB13 ASB16 ASCC1 ASCC2 ATAD3A ATAD3B ATF3 ATG101 ATG14 ATG4C ATG4D ATOSB ATP10A ATP10D ATP11B ATP13A2 ATP13A3 ATP1B1 ATP23 ATP2A2 ATP6V0A2 ATP6V0B ATP6V1G2 AUH AUTS2 AVEN B3GALT4 B3GLCT B3GNT2 B4GALT1 B4GALT3 B4GALT4 B9D1 BAG3 BAIAP2L1 BAMBI BASP1 BATF2 BBC3 BBS10 BBS12 BBS2 BBS4 BCAR1 BCAR3 BCL2L1 BCL7A BCL9L BCOR BDKRB2 BDNF BEND7 BEST1 BGN BHLHE40 BICD1 BICD2 BIN1 BIRC3 BLOC1S3 BLVRB BMAL1 BMAL2 BMP2 BMP6 BMPER BMPR1B BMPR2 BMS1 BNC1 BNC2 BOK BOLA1 BOP1 BORCS5 BPGM BRD8 BRPF1 BST1 BST2 BTBD3 BTD BTG1 BTN2A1 BTN3A1 BTN3A2 BTN3A3 BYSL BZW2 C10orf88 C11orf68 C11orf71 C11orf96 C14orf93 C16orf86 C16orf95 C17orf58 C17orf75 C1orf198 C1orf21 C20orf96 C22orf23 C2CD2 C2CD2L C2CD5 C2orf68 C2orf81 C3orf18 C3orf52 C4orf33 C4orf36 CAB39L CABLES1 CABYR CACHD1 CACNA1C CACNA2D1 CACNB1 CACNB3 CALB2 CALD1 CALHM2 CAMK2D CAMK4 CAMKK1 CAMKMT CAMLG CAMSAP2 CAP1 CAP2 CAPN12 CAPS CARD16 CARD6 CARF CARHSP1 CASP1 CASP8 CASP9 CASS4 CAVIN1 CAVIN2 CAVIN4 CBFB CBL CBLB CBLN3 CBR3 CBR4 CBX7 CC2D2A CCDC122 CCDC125 CCDC127 CCDC152 CCDC28A CCDC28B CCDC47 CCDC68 CCDC71L CCDC86 CCDC93 CCDC9B CCHCR1 CCIN CCL11 CCN1 CCN2 CCNG1 CCNG2 CCNJ CCNY CCT2 CCT6A CCT6B CD27 CD274 CD55 CDC25B CDC27 CDC42EP1 CDC42EP2 CDC42EP4 CDC42SE1 CDC7 CDH2 CDH6 CDK14 CDK17 CDK20 CDK5RAP2 CDK6 CDKL5 CDKN1B CDKN2B CDKN2C CDKN2D CDO1 CDPF1 CDR2 CDR2L CDV3 CDYL CDYL2 CEBPD CEMIP2 CEMP1 CENPN CENPQ CEP104 CEP20 CEP250 CEP44 CEP57 CEP57L1 CEP70 CEP78 CERK CFAP300 CFL1 CH25H CHCHD7 CHEK2 CHFR CHKB CHMP2B CHMP7 CHORDC1 CHST11 CHST3 CHSY1 CHSY3 CHUK CIBAR1 CIMAP1B CIRBP CITED2 CITED4 CLBA1 CLCF1 CLDN11 CLGN CLINT1 CLK1 CLK4 CLMB CLN8 CLPB CLUH CMBL CMIP CMPK1 CMTM3 CMTM4 CNIH2 CNIH3 CNKSR3 CNN1 CNN2 CNN3 CNNM2 CNST COA5 COL27A1 COL4A1 COL4A2 COL5A1 COL5A3 COL7A1 COMMD3 COMP COQ8B CORO1C CORO6 COTL1 CPE CPEB1 CPEB2 CPEB4 CPM CPNE8 CPSF6 CRBN CREB3L1 CREB3L2 CREBRF CRIM1 CRISPLD2 CRLF1 CRMP1 CROT CRY1 CRYZL1 CSAD CSDC2 CSGALNACT2 CSPG4 CSRNP1 CSRNP2 CSRP1 CSRP2 CSTF1 CSTF2T CSTF3 CTDSPL CTIF CTNNAL1 CTNNB1 CTNND1 CTPS1 CTTNBP2NL CTU1 CUTC CXCL1 CXCL10 CXCL11 CXCL2 CYP1B1 CYP2R1 CYP4V2 D2HGDH DACT1 DACT3 DAPK3 DCAF4 DCBLD1 DCLK2 DCLRE1C DDAH1 DDB2 DDI2 DDIT3 DDO DDX10 DDX18 DDX21 DDX31 DDX56 DEGS1 DENND1B DENND6B DEPP1 DGKI DGLUCY DHX33 DHX37 DHX58 DIO2 DIP2B DIP2C DIRAS1 DIXDC1 DKC1 DKK1 DLAT DLC1 DLG1 DLGAP4 DLX2 DMAC2L DNAJA4 DNAJB11 DNAJB2 DNAJB4 DNAJB5 DNAJC1 DNAJC19 DNAJC2 DNAJC3 DNALI1 DNM1L DNM2 DOCK10 DOCK9 DOHH DOK6 DOP1A DOP1B DOT1L DPH2 DPH5 DPY19L1 DPYSL2 DSE DSEL DSP DTWD1 DUS4L DUSP1 DUSP3 DUSP5 DUSP6 DUSP7 DYNC2LI1 DYRK1B DYRK2 DZIP1L DZIP3 E2F3 E2F7 EAF1 EAPP EBPL EDA2R EDEM1 EDN1 EDNRA EFCAB7 EFEMP1 EFHC1 EFNB1 EFR3A EFR3B EGFL8 EGR2 EHD1 EHD3 EHMT2 EIF1AD EIF1B EIF2S1 EIF3B EIF3J EIF4A1 EIF4EBP3 EIF4G1 ELAC1 ELF1 ELF4 ELK3 ELL2 ELN ELOA ELOVL6 EMC9 EML1 ENAH ENC1 ENDOD1 ENKD1 ENOX1 ENPP1 ENTPD7 EPHA2 EPHB2 EPHB3 EPOR EPSTI1 ERAP2 ERBIN ERCC2 ERMAP ERMARD ERN1 ERRFI1 ESM1 ETF1 ETFRF1 ETS1 ETV1 ETV3 ETV6 EVA1A EVA1B EVI5 EXOC8 EYA2 EYA4 EZH1 F2RL2 F3 FAAP24 FABP3 FAM107B FAM110B FAM111A FAM131B FAM162B FAM168A FAM171B FAM174A FAM177A1 FAM199X FAM217B FAM241A FAM43A FAM47E-STBD1 FAM91A1 FANCG FARSA FASN FAXDC2 FBLIM1 FBLN5 FBXL14 FBXL20 FBXL8 FBXO36 FBXO4 FBXO44 FBXO45 FBXO6 FEM1A FEM1B FERMT2 FES FGF1 FGF18 FGF2 FGFRL1 FHL2 FHL3 FIBCD1 FIBIN FICD FILIP1L FJX1 FKBPL FLNB FLNC FLT3LG FMNL2 FMNL3 FMO2 FNBP1 FNDC1 FNDC3A FNDC3B FNIP2 FOXC2 FOXK2 FOXN3 FOXO1 FOXO3 FOXP1 FOXP4 FRMD6 FRMD8 FRRS1 FSCN1 FSIP1 FST FSTL1 FSTL3 FTSJ1 FUBP1 FUBP3 FURIN FUT4 FXR2 FYN FZD8 G3BP1 GABARAPL1 GABBR1 GABBR2 GADD45A GADD45B GAL GAL3ST4 GALM GALNT1 GALNT10 GALNT16 GALNT4 GALT GAR1 GAS1 GAS7 GATA6 GATAD2A GBP3 GBP4 GCH1 GDF5 GDNF GDPD3 GEM GEMIN5 GEMIN8 GFM1 GFPT1 GFPT2 GIGYF1 GJA1 GK5 GLI2 GLI3 GLI4 GLIPR2 GLIS2 GLIS3 GLMN GLRX GLS GLUL GMIP GMPPB GMPR GMPR2 GNA13 GNAI1 GNB3 GNB4 GNG12 GNL2 GNL3 GNL3L GNPDA1 GNPDA2 GNPNAT1 GOLIM4 GOPC GPAM GPATCH4 GPD2 GPER1 GPR162 GPR39 GPR68 GPSM2 GRB10 GRIA3 GRK4 GRK6 GRPEL1 GRWD1 GSDMD GSK3A GSPT1 GSTA4 GTPBP4 GUCY1B1 GXYLT1 GXYLT2 GYPC H1-10 H2AC25 HACD4 HAPLN3 HAPSTR1 HARS1 HAUS1 HAUS4 HAUS5 HBEGF HBP1 HCFC1R1 HDGFL3 HDHD3 HDIP1 HEATR1 HEATR3 HECTD2 HEMK1 HERC5 HES1 HES4 HES6 HEXD HGF HHAT HHEX HIBADH HIC1 HIF1A HIP1 HIPK3 HIVEP1 HIVEP2 HK2 HLA-F HLX HMCES HMGB2 HMGCL HMGN3 HMGXB3 HNMT HNRNPAB HNRNPR HOMER1 HOOK3 HOPX HOXA5 HOXB3 HOXB4 HOXB5 HOXB7 HPCAL1 HPS3 HRCT1 HRH1 HS3ST3A1 HS3ST3B1 HS6ST1 HSBP1L1 HSCB HSD17B11 HSDL2 HSF2 HSF4 HSP90AB1 HSPA12A HSPA4L HSPA5 HSPA9 HSPB1 HSPB7 HSPB8 HSPD1 HSPH1 HTATIP2 HYLS1 HYOU1 ID1 ID3 IDH3A IDI2 IER3 IER5L IFFO1 IFFO2 IFI16 IFI44 IFI44L IFIT1 IFIT2 IFIT3 IFITM1 IFT172 IFT25 IFT74 IGDCC4 IGF1 IGF1R IGF2BP1 IGFBP3 IKBKE IL11 IL1RAP IL4R IL6 IL7 IMPA2 INAFM2 ING1 ING4 INHBA INPP1 INPP5A INSYN2B INTS13 IPO4 IPO5 IPO7 IPPK IQCJ-SCHIP1 IRAK1 IRAK1BP1 IRF1 IRF2 IRF2BP2 IRF3 IRF9 IRS2 ISCA2 ISG20L2 ITCH ITGA1 ITGA5 ITGAV ITGB3BP ITPRIP ITPRIPL2 IVNS1ABP IWS1 JADE2 JADE3 JARID2 JDP2 JMJD4 JMJD6 JMJD7 JMJD7-PLA2G4B JPH2 JUN JUNB KANK1 KANK4 KAT6B KAZALD1 KCNC4 KCNG1 KCNJ8 KCNK2 KCNS3 KCTD10 KCTD11 KCTD13 KCTD15 KCTD18 KCTD3 KCTD5 KDM3A KDM6B KDM7A KHDC1 KIAA1549L KIAA1614 KIAA1755 KIF22 KIF26B KIF5B KIFC2 KIFC3 KIRREL1 KITLG KIZ KLC1 KLC2 KLC3 KLF10 KLF13 KLF16 KLF4 KLF7 KLHDC2 KLHL13 KLHL18 KLHL21 KLHL24 KLHL26 KLHL29 KLHL42 KLHL7 KPNA1 KPNA4 KRABD1 KRT19 KRTAP1-5 KSR1 KTI12 KYAT3 LACTB2 LAMA5 LANCL2 LARGE1 LARP1B LARP4B LARP6 LAT LATS2 LBH LCMT2 LDAF1 LDB1 LDB2 LDLRAD3 LEMD3 LEO1 LETMD1 LGMN LHFPL2 LIAS LIF LIG1 LIMCH1 LIMD1 LIMK1 LIMK2 LIMS1 LIMS2 LIN54 LIPT1 LMCD1 LMNB2 LMO4 LMO7 LMOD1 LNX1 LOC728392 LOX LPAR1 LPAR6 LPCAT2 LPCAT4 LPGAT1 LPIN1 LRCH1 LRP12 LRP4 LRRC15 LRRC2 LRRC32 LRRC45 LRRC59 LRRC8A LRRC8C LRRFIP1 LRRN4CL LRWD1 LSG1 LSM11 LSMEM2 LTBP1 LTBP2 LTC4S LTV1 LURAP1L LUZP1 LXN LY96 LYAR LYPD1 LYPLAL1 LYRM9 LYSMD4 MAB21L1 MACO1 MAFG MAFK MAGI1 MAK16 MALT1 MAMLD1 MAN2A1 MANF MAP1A MAP1S MAP2K1 MAP2K3 MAP2K5 MAP3K10 MAP3K12 MAP3K14 MAP3K2 MAP3K4 MAP4K5 MAP7D1 MAPK12 MAPK1IP1L MAPK6 MAPK8 MAPK8IP3 MAPKAPK2 MAPRE1 MAPRE2 MARCHF3 MARCHF4 MARCHF8 MARCKSL1 MARS2 MAT2B MBD5 MBNL1 MBOAT2 MCCC1 MCEE MDFI MED13 MED14 MEDAG MEF2A MEF2D MET METAP1D METRNL METTL1 METTL18 METTL25 METTL27 MEX3B MEX3D MFAP2 MFAP3 MFSD12 MGARP MGME1 MICAL2 MICAL3 MICALL1 MIER2 MIMS1 MINDY1 MINPP1 MKNK2 MKS1 MLH3 MLKL MLLT3 MLXIP MMP10 MMP12 MMP3 MMRN2 MOB1B MOB3C MOCOS MOCS3 MOSMO MPHOSPH10 MPV17L2 MPZL1 MR1 MRAP MRAS MRTFA MRTFB MRTO4 MSANTD3 MSANTD3-TMEFF1 MSC MSN MSRB3 MSTO1 MT1G MT1M MTAP MTCH1 MTERF2 MTFP1 MTHFR MTHFSD MTMR11 MTMR4 MTMR9 MTRR MTSS1 MYADM MYBBP1A MYBL1 MYC MYH10 MYH9 MYL9 MYLIP MYO10 MYO18A MYO19 MYO1D MYO1E MYO6 MYO9B MYOCD MZF1 NAA15 NAALADL1 NABP1 NAF1 NANOS3 NANS NAP1L3 NATD1 NAV3 NCBP3 NCF2 NCKAP1 NCKIPSD NCOA2 NCOR2 NCS1 NDE1 NDEL1 NDRG1 NDRG4 NDST1 NEDD9 NEK3 NEK7 NEMP1 NET1 NETO2 NEURL2 NEXN NF2 NFATC1 NFATC4 NFKB1 NGF NHEJ1 NHERF1 NHLRC3 NHSL3 NID2 NIP7 NKRF NKX3-1 NME7 NMI NMRK1 NNMT NOC2L NOC4L NOCT NOL3 NOL6 NOLC1 NOP14 NOP16 NOP2 NOP56 NOTCH1 NOTCH2 NOX4 NPAS1 NPAS2 NPC1 NPR3 NPTN NPW NR1D1 NR1D2 NR1H3 NR2F2 NR3C1 NR4A1 NRAS NREP NRG1 NRIP3 NRM NRP1 NRP2 NSL1 NSMCE4A NSUN2 NT5DC1 NT5DC2 NTHL1 NTPCR NUAK1 NUAK2 NUDCD1 NUDT12 NUDT14 NUDT19 NUDT6 NUDT7 NUFIP1 NUP188 NUP37 NUP58 NUP98 NUS1 NXPH4 OARD1 OAS1 OASL OLFM2 OLFML1 OLFML2B OLR1 OPN1SW ORAI1 ORAI2 ORAI3 ORC4 ORMDL3 OSBPL10 OSBPL3 OSBPL6 OSBPL7 OSCP1 OSGEPL1 OSGIN1 OSGIN2 OSR1 OSR2 OTUD6B OTUD7B OTULIN OXLD1 OXTR P3H2 P4HA2 P4HA3 PABPC1L PACS1 PAK2 PALLD PALM PALM2AKAP2 PAN2 PANK3 PANX1 PARP10 PARP16 PARP4 PAWR PBRM1 PBX2 PCDH10 PCDH18 PCDH7 PCDH9 PCED1B PCGF3 PCGF5 PCNA PCNT PCNX1 PCNX2 PCSK7 PDCD11 PDCD1LG2 PDCD4 PDCL3 PDE12 PDE1C PDE5A PDE8A PDGFA PDGFC PDGFRA PDLIM3 PDLIM4 PDLIM5 PDLIM7 PDPR PDSS1 PDZD8 PEDS1 PEDS1-UBE2V1 PELO PER2 PER3 PES1 PEX11A PEX13 PEX2 PEX39 PFKFB3 PFKP PGAP4 PGBD1 PGGHG PGM2 PGM2L1 PGM3 PGPEP1 PGRMC2 PHAX PHF11 PHF20L1 PHF21A PHLDA1 PHLDA2 PHLDB1 PHLDB2 PHLDB3 PHLPP2 PHTF2 PHYHD1 PICALM PIDD1 PIERCE2 PIEZO1 PIF1 PIGW PIK3CD PIK3IP1 PIK3R1 PIK3R3 PIM1 PIP4P2 PIP5K1A PIP5K1C PIR PITPNC1 PITPNM3 PITX1 PITX2 PKDCC PKNOX1 PLA2G6 PLAAT3 PLAAT4 PLAUR PLCB4 PLCD1 PLCD3 PLEK2 PLEKHA1 PLEKHA4 PLEKHA5 PLEKHA6 PLEKHF1 PLEKHG4 PLEKHH3 PLEKHO1 PLEKHO2 PLIN2 PLK2 PLK3 PLOD2 PLPP3 PLPP4 PLPP6 PLPPR2 PLS3 PLSCR1 PLSCR4 PLXDC2 PLXNA2 PMAIP1 PMEPA1 PMM1 PMM2 PNISR PNKD PNMA1 PNP PNRC1 POC1B-GALNT4 POGK POLB POLG2 POLI POLL POLR1A POLR1B POLR1G POLR3D POLR3E POM121C POMT2 POPDC1 POU2F2 PPAN PPARD PPARG PPAT PPCDC PPCS PPFIA1 PPIL3 PPM1K PPM1M PPME1 PPP1R12A PPP1R13L PPP1R15B PPP1R3B PPP2CB PPP2R3A PPP2R5A PPP3CA PPP6R1 PPRC1 PPT2 PPTC7 PRDM1 PRDM8 PREP PRICKLE1 PRICKLE2 PRICKLE4 PRIM1 PRIM2 PRIMPOL PRKAB2 PRKAR2A PRKCE PRKCI PRPF4 PRPS1 PRPS1L1 PRR5L PRRC1 PRRT2 PRUNE2 PRXL2C PSD3 PSD4 PSMB8 PSMB9 PSMD2 PSME4 PSTK PTBP1 PTBP2 PTBP3 PTGFR PTGIR PTGS1 PTGS2 PTHLH PTP4A1 PTPDC1 PTPN21 PTPRE PTPRF PTPRJ PTPRK PTX3 PUM3 PURA PURB PUS1 PUS7 PVR PXDC1 PXDN PXK PXMP4 PYCARD PYGO1 PYROXD2 QTRT2 RAB21 RAB23 RAB38 RAB3B RAB3D RAB3IL1 RAB40B RAB7B RAB8B RAB9A RAC2 RAD51C RAI14 RALGDS RANBP2 RAP2B RAPGEF2 RAPH1 RARA RARB RARG RASA2 RASAL2 RASD1 RASD2 RASGRF2 RASL11B RASL12 RASSF4 RASSF8 RB1 RBM12 RBM14 RBM24 RBM27 RBM28 RBM38 RBM43 RBMS1 RBMXL1 RC3H2 RCAN1 RCC2 RCL1 RDH10 RDH5 REC114 REC8 RECQL5 RELL1 RELT RESF1 REST REV3L RFTN1 RFTN2 RFX8 RGL1 RGL3 RGN RGS10 RGS14 RGS3 RHOB RIC1 RIDA RILP RILPL2 RIN1 RIOK1 RIOX1 RMC1 RMDN3 RMI1 RMI2 RND3 RNF112 RNF121 RNF126 RNF141 RNF150 RNF207 RNF217 RNF24 RNF6 RNPC3 ROBO3 ROR1 ROR2 RP2 RPA3 RPP25L RPS6KA6 RRAD RRN3 RRP1 RRP12 RRP15 RRP1B RRP7A RRP9 RRS1 RSRP1 RTL5 RTP4 RTTN RUNDC1 RUNX1 RUNX1T1 RUSC2 RWDD3 RYBP S100A1 S100A10 S1PR1 S1PR5 SAC3D1 SACK1G SALL2 SAMD1 SAMD11 SAMD4A SAMD4B SAP30 SASH1 SAT2 SAV1 SCARF2 SCD SCG2 SCHIP1 SCN1B SCN8A SCUBE3 SCX SDAD1 SDC1 SDCBP2 SDE2 SDHAF3 SDHAF4 SEC14L2 SEC23B SEC23IP SEC24A SEC24B SEC24D SEH1L SELENOI SELENOP SELENOS SELPLG SEMA3A SEMA3C SEMA4B SEMA7A SENP5 SENP8 SEPSECS SEPTIN11 SERBP1 SERINC5 SERP1 SERPINB1 SERPINE1 SERPINE2 SERTAD1 SESN1 SESN3 SETD3 SETDB2 SFPQ SGCD SGCG SGK1 SGPL1 SGPP1 SH3BP5L SH3PXD2A SH3RF1 SHANK3 SHB SHC3 SHISAL1 SHLD1 SHOC2 SHQ1 SIGIRR SIK2 SIMC1 SINHCAF SIPA1L3 SIRPA SIRT3 SIRT5 SIX1 SIX5 SKI SKIL SLAIN2 SLC10A3 SLC12A2 SLC16A1 SLC16A2 SLC16A3 SLC16A5 SLC16A7 SLC18B1 SLC19A2 SLC25A13 SLC25A17 SLC25A19 SLC25A25 SLC25A29 SLC25A32 SLC25A37 SLC25A42 SLC26A2 SLC27A1 SLC27A3 SLC27A4 SLC29A1 SLC2A12 SLC30A1 SLC30A7 SLC33A1 SLC35A1 SLC35A2 SLC35D1 SLC35D2 SLC35E1 SLC35E2B SLC35F2 SLC35G1 SLC36A1 SLC38A12 SLC38A2 SLC38A5 SLC38A7 SLC39A10 SLC40A1 SLC41A1 SLC41A2 SLC43A1 SLC43A2 SLC43A3 SLC46A3 SLC49A4 SLC4A2 SLC4A7 SLC52A2 SLC5A10 SLC6A8 SLC71A2 SLC7A1 SLC7A11 SLC7A5 SLC7A6 SLC7A6OS SLC8A1 SLC9A1 SLF2 SLFN11 SMAD3 SMAD7 SMARCC1 SMC5 SMCO4 SMIM10 SMIM13 SMIM15 SMIM20 SMIM29 SMOX SMTN SMURF1 SMURF2 SNAI1 SNAI2 SNAP25 SNAPC1 SNAPC2 SNCAIP SNCG SNN SNX11 SNX2 SNX21 SNX25 SNX29 SNX30 SNX33 SNX9 SOCS6 SOD2 SOWAHC SOX12 SOX4 SPACA9 SPARC SPATA7 SPDL1 SPECC1 SPEG SPEN SPHK1 SPIN2B SPINDOC SPINT2 SPIRE1 SPNS2 SPOCD1 SPOCK1 SPRED2 SPRY2 SPRYD3 SPSB1 SPTBN1 SPTLC2 SPTY2D1 SQLE SRC SRF SRFBP1 SRGAP2 SRM SRRM3 SRSF2 SRSF3 SS18L1 SSBP2 SSBP3 SSH2 SSR3 SSX2IP ST3GAL1 ST3GAL5 STAM STAMBPL1 STARD13 STARD4 STARD5 STAT2 STAT5B STBD1 STC2 STIP1 STK17A STK17B STK36 STK38L STK39 STMN3 STN1 STRIP1 STT3B STX12 STX1B SUCO SUOX SUSD6 SVBP SYNCRIP SYNE1 SYNGAP1 SYNJ2 SYNPO2 TAB1 TACSTD2 TAF13 TAGLN TANC1 TANK TAPT1 TARDBP TARS1 TATDN3 TAX1BP3 TBC1D1 TBC1D10A TBC1D15 TBC1D16 TBC1D4 TBKBP1 TBX4 TCAIM TCEA3 TCEAL7 TCEAL8 TCEANC2 TCF21 TCF4 TCF7 TCF7L2 TCN2 TCP11L2 TDG TDP1 TDRD7 TEAD3 TEAD4 TEF TEKTIP1 TEN1 TENT4A TES TESK1 TET3 TEX10 TEX2 TFAP4 TFPI TFPI2 TFRC TGFB1 TGFB1I1 TGFB2 TGFBI TGFBR1 TGFBR3 THAP10 THAP6 THAP8 THBS1 THBS2 THOC6 THRA THSD1 THUMPD2 THYN1 TICAM1 TIFA TIGD2 TIGD6 TIMM17A TIMM23B TIMP3 TINAGL1 TIPARP TIPE3 TLCD1 TLCD3A TLCD4-RWDD3 TLE3 TLNRD1 TM9SF3 TMCO4 TMCO6 TMED8 TMEFF1 TMEM116 TMEM126B TMEM140 TMEM143 TMEM171 TMEM181 TMEM184A TMEM201 TMEM240 TMEM242 TMEM268 TMEM35A TMEM41B TMEM42 TMEM53 TMEM87B TMT1A TNC TNFAIP1 TNFAIP2 TNFAIP8 TNFRSF10C TNFRSF11B TNFRSF12A TNFRSF14 TNFRSF19 TNFRSF1B TNFRSF6B TNFSF10 TNFSF12 TNFSF12-TNFSF13 TNFSF13B TNFSF18 TNFSF4 TNKS2 TNS1 TNS2 TNXB TOB1 TOM1L1 TOMM40 TP53INP1 TPM1 TPM4 TPMT TPST1 TPST2 TRAF5 TRAF6 TRAFD1 TRAK1 TRAM1L1 TRANK1 TRAPPC10 TRERF1 TREX1 TRIB1 TRIM2 TRIM32 TRIM34 TRIM46 TRIM47 TRIM52 TRIM6 TRIM6-TRIM34 TRIM68 TRIM69 TRIQK TRMT1L TRMT5 TRMT6 TRPC6 TRPM7 TRUB1 TSHZ3 TSKU TSLIG3A TSPAN13 TSPAN2 TSR1 TTC39C TTI2 TTLL1 TTLL3 TTPAL TUBB2A TUBB3 TUBB6 TUFT1 TULP4 TWIST1 TWIST2 TXN TXNDC5 TXNIP TYRO3 TYSND1 U2AF1L4 UAP1 UBA7 UBALD1 UBAP2 UBASH3B UBE2E3 UBE2J1 UBE2K UBE2L6 UBE2S UBE3A UBE3C UBE3D UBL3 UBQLN1 UBQLN2 UBR2 UBTD1 UCK2 UCN2 UGCG UGDH UHMK1 ULK1 UNC119 UNC5B UQCC6 URB1 URB2 USB1 USP10 USP46 USP7 UTP14A UTP15 UTP20 UTP25 UTP3 VAMP1 VAMP4 VAMP5 VASN VASP VCAM1 VCAN VCL VDR VEGFA VILL VKORC1L1 VMA22 VMAC VOPP1 VPS37D VPS53 VPS54 VSIG10 VWA5A WAPL WASF1 WDR1 WDR12 WDR18 WDR19 WDR3 WDR4 WDR43 WDR44 WDR47 WDR55 WDR77 WDR89 WFDC1 WHRN WNK4 WNT5B WNT9A WSB2 WTAP WTIP WWC2 WWC3 XBP1 XPO5 XRCC3 XYLT1 YIPF5 YKT6 YOD1 YPEL2 YPEL3 YRDC YWHAG ZBED4 ZBED5 ZBED8 ZBTB12 ZBTB21 ZBTB25 ZC3H12C ZCCHC24 ZDHHC18 ZDHHC21 ZDHHC5 ZFP36L2 ZFP69B ZMYM3 ZNF175 ZNF226 ZNF26 ZNF267 ZNF277 ZNF28 ZNF281 ZNF32 ZNF331 ZNF337 ZNF35 ZNF354A ZNF395 ZNF397 ZNF398 ZNF436 ZNF446 ZNF468 ZNF469 ZNF48 ZNF517 ZNF581 ZNF583 ZNF596 ZNF597 ZNF649 ZNF668 ZNF672 ZNF688 ZNF75D ZNF76 ZNF775 ZNF800 ZNF804A ZNF83 ZNF846 ZNF862 ZNF93 ZPR1 ZSCAN30 ZSCAN31 ZSWIM4 ZSWIM6 ZSWIM7 ZYX
